Gene lists read by software from the paper's tables and supplementary files (Rummagene). Names were converted to human gene symbols, whatever the organism studied; row order is not kept.

Genes (2355): CFB MCFD2 RIC8A MRFAP1 PTPRF NELFA TARBP2 COX7A2 NRCAM SGCD ROCK2 STAG1 GNAO1 HMBS SMPDL3B MCM4 AP1M2 DKC1 OS9 OR56B2 HYOU1 CEP55 STBD1 HDLBP MANEAL TSR2 CAMSAP1 SEPTIN8 MEAK7 HSPG2 CHAC2 TIMP1 SNRNP70 NUDT21 FTL RANBP2 BMP5 PABIR1 DIABLO GAPDH HSPA4L CAMLG COL4A2 TOR1B LAMTOR5 PTPN23 GTF2E2 CD2AP WASF3 PLD3 WDR44 BLOC1S6 MCM6 UNC13B PAPLN ACBD3 VWA1 EPS15L1 RARRES1 DDX6 ARHGEF7 MCM7 FAH EIF3A THUMPD1 KRT5 EIF5 PI4K2A PDS5B UMPS ADRM1 ATRX WNK1 PPIG TACC1 SPON1 CMBL YWHAH NDUFS6 AKR7A2 CDH22 IWS1 CCDC82 DNAJC1 HIBCH HSD17B4 SAMHD1 USO1 RACGAP1 HNRNPUL1 PRRC1 FUBP3 SCIN PLS3 MAN1A1 HEBP2 LTA4H IAH1 SHTN1 RWDD1 TRMT6 TSNAX BPNT1 DPY30 ING1 LMO7 CDCP1 MRPL42 KRT6B H3-7 MFGE8 MB21D2 NPLOC4 ADNP NDUFS4 TOR1AIP2 FTO TTC1 LMNB2 SUMF2 HNRNPC PBLD FNBP4 ATP1B1 LACTB2 DYNC1H1 FNDC3A NAP1L4 HTRA2 KDM3B UBA6 TRNT1 VEGFA COMMD10 UBLCP1 RAP1GDS1 COX6B1 RAD23B CBR1 MYH14 SCAMP2 ISOC2 ERAP1 SCRIB TCERG1 DNAJC3 SH3GL1 LBR THOC5 RAD23A LRRC20 PIN1 BCAT2 CHGA ERMN UQCC2 CELSR3 CHKB AP3D1 GBA1 ZNF148 PFKFB2 ZNF326 UBE3A SORBS2 CAPNS1 GNPDA1 PTGR2 EIF3C XXYLT1 TRIP11 LRRC47 CEACAM1 CCDC124 PLOD3 HDHD2 RMDN1 KPNB1 TMED10 RAB1B EMILIN3 QDPR CTSA PALM CASP14 HMOX2 NPDC1 PGM1 PYCARD GNAI2 CNNM3 PSMF1 KIF5B HLA-A RRM1 PPAT RPS3 SNRPB2 F10 SCG5 SLC25A6 VAC14 WIZ CD81 CCDC12 DERA ALDH1A1 ZNF280C RBM12B HSPD1 FLRT3 DNAJC8 ADH5 SYN1 ZNF638 PSMD1 SDF2 ARFGAP3 CNTN1 PITPNB RPL4 USP8 ZPR1 RPA3 VPS26C PLCG2 GLRX AFDN CUL4A GEMIN6 CCT5 RRP9 USP10 WASHC4 DHX9 CCT4 RPS3A SEZ6 CHERP PLCB3 SUPT16H GNL1 TCN2 RPRD1A CHAMP1 LAGE3 RETREG2 EHMT2 HSP90AA1 IRF2BP1 FDPS GAA DCP1A GGA1 P4HB KIF21A UFC1 AKR1B1 COMMD4 RAB11FIP1 GTF2A2 HPGD C1orf35 H1-0 RANBP3 PPIE LRRC57 IRF2BPL ADSS2 ATXN2 RTRAF SIRT2 BROX UBTD2 ACO2 CD14 FXR2 SRP68 KRT18 DDB2 AMPD2 PRDX3 KRT2 ALCAM HDHD3 AK2 LIPC ZC3H11A VASN TSC22D4 SEZ6L MAB21L4 PRPSAP2 PHAX GCH1 APOA2 CBFB EIF6 THOC2 TXNDC16 DNAJB9 YKT6 EIF4B GOLGA4 GPX4 CRYZ ST13 ZCCHC3 METTL26 MAN2B1 RNF213 TNPO3 GMPR2 CD276 LSM1 EPS15 COPB2 ATP5F1D MFAP4 PVR NAE1 OXSR1 XRCC5 NUDT9 ADAMTS2 UAP1 CCDC22 PMF1 TIA1 CDS2 ACTL6A TCEAL3 PTMA PSMA1 UBAP2 ARHGAP1 GALT PGK2 CCT6A SCML2 VAMP7 RRBP1 ARK2N PDCD10 NCOA5 ERP29 ZC3H13 DDX1 CGN CFL2 ISYNA1 INS NUCKS1 VCL NSL1 MAP1B DCTN4 APOO TLN1 DNPEP ILF3 GADD45GIP1 TXN2 WDR1 PSMD5 SERPINA6 ZSCAN18 HINT2 RERE CAPZA2 PRDX6 CLTC MVB12A TMSB4X TRIM24 UBXN1 ROBO1 PPIA MARCKS ANKFY1 KTN1 CDKN2A TARS1 YLPM1 ARFIP2 PTPRS TKFC SNX27 HNRNPA0 HSPA13 TPM4 PCYOX1 MLLT1 GLTPD2 SRSF4 GSTM5 S100A8 AP1G2 CGGBP1 SERPINB6 EIF2S1 PSMB1 TCEAL5 PPP1R10 TCF20 PGM2 KRT1 PLP2 UBA2 SH3BGRL2 CHCHD3 UBE2T CARHSP1 FN3KRP TTLL12 BSG PRKAR2A PSMB7 SEPHS1 LSM14A SDCBP HACD3 TBC1D10B TXN MED1 PUF60 PLXDC2 DDR1 PRDX1 NUDT5 ATP6V0C PSMD13 STX7 HNRNPLL NAGA ORC2 KIF4A SERPINA10 RPP30 HMGN1 B3GALNT1 LHPP RTN4 IFT25 SPAG9 RP2 AIMP2 ADGRL1 LARP7 DNAJC6 VPS4B GSN TPR RAP1GAP2 SELENOH RGSL1 ACO1 GPS1 ATP6V1C1 NDUFA2 PRRC2C CIRBP PRRT3 TNR POFUT1 UBFD1 FOXRED2 MPHOSPH8 TES CAPG NLN EEF2 KHDRBS1 ATP5PF ROBO2 PIP UBA5 RIPK1 TXNDC12 PTS AAR2 COL22A1 CYCS ADISSP CARS1 ARHGEF16 TPPP3 RBM25 ATP6V1D HSPA4 BPNT2 AKAP8L YWHAZ COPG2 SGCE PDZK1 ARRDC1 MDH1 ZMYND8 AKT1S1 STXBP2 EPHX1 SRA1 GSR DCXR MAN1B1 SAFB SYAP1 GSKIP SART1 CTPS1 NOSIP PFDN1 CBX5 PLCB4 CUTC CORO7 SNCB ITSN1 LRP11 FERMT2 SLC18A3 CHMP1A IARS1 SEPTIN10 YAF2 NEU1 ROR2 FAF1 CLCC1 TMEM132A RCOR3 TPK1 GATD1 PHF3 AKAP13 CAND1 RALY CLINT1 PDXP POLR2M RABL6 PFDN4 LRPAP1 CPNE3 POP1 SHPK BID DBNL RPN1 DPP4 AK3 ZC3HAV1 GRIPAP1 PSAP CD99 UCHL1 TOM1L1 TSSC4 SLIRP FAM174A PDGFD MAPK1 CD9 TCOF1 PNPO WDR77 NOLC1 RBMXL1 CHST14 BORCS6 EIF4G3 TXLNA PTPRU PSMA4 RAE1 MTAP ARPC3 CMPK1 MMAB KIFBP SEC24B MLST8 SPRYD4 ST6GAL1 ZCCHC8 HDDC3 SLK NDUFV2 CTSL SERPINH1 ACYP1 S100A9 RNF214 ZNF516 COBLL1 VAMP8 PPCDC CARMIL1 PAK2 TMOD2 GALE PTGES2 PUDP RIDA NUP62 LDAH SYTL1 CZIB WASHC2C TIMCC BCAR1 NCOR2 DPP7 PHLDB2 PCBD1 TSPAN7 NRDC CHMP4A NHP2 SMAP2 FKBP3 MYDGF GGH MPG EIF2AK2 PAIP1 PRPS2 VGF DNAJB1 FARSA SUOX DDX46 GALK2 AGL BMP2 SEMA5A SEPSECS MCM3 BIRC6 GOT1 CST3 GPN1 NEK9 TAGLN2 ECI1 RAB5C ACYP2 SEC23B PSME1 CRCP CSTF1 LYRM7 TBC1D5 CSTF2 ERO1A GCA PSPH AUP1 FARP1 EXOSC9 ANXA5 NIF3L1 SNX9 HABP4 MRTFB CPPED1 FXYD6 CAMSAP3 HSPH1 CDC37 RANGRF TAB1 AGFG1 UBE2V2 CDC5L CS CETN2 ATP6AP2 SOWAHC CACNA2D1 NQO2 NOP2 GTF2I EIF4G1 UIMC1 CXCL12 VASP GRHPR SCAMP1 QARS1 TBCB CUL2 UBA1 PLEC PPFIA1 PDLIM5 LPIN1 ADD3 TPX2 PAGR1 ALDH7A1 DMTN NASP HSPA5 KARS1 KRT19 PDCD5 PHGDH GFUS ATP6V1H RBP4 CUL4B MAGEL2 GHR GFPT1 COMP MAP7D1 HLCS PRXL2A ECE1 LSM7 SEPTIN9 STC2 RPL6 NUDT14 CDK12 LMNB1 SHROOM2 PTBP1 PRPF19 LIPG PSMA3 LDHA HAAO HDGFL2 NUDT13 RBM3 MSH2 PGLS EIF4EBP1 DCPH1 MRPL49 IRGQ SRSF11 LAMTOR3 PSMD10 PTPRD PLRG1 UBQLN2 CLSTN3 IST1 IDH1 SRP19 PTPRZ1 MET ELAVL1 PPL IDS PCSK1 MANF EIF3J NIBAN2 TPT1 AASDHPPT ITCH VPS28 PRUNE2 EPB41L3 MBP CUL3 TRIR ISOC1 KRT8 TBCC CD46 ALDOC NAMPT MGAT2 MIA2 DSTN PCNP NAXE PRXL2B VPS37C NXF1 ATP5PB CELSR2 DNAAF10 MYG1 ACTR3B ADK NAA30 ZNF830 PFDN5 MED9 CLIP2 MVK CSNK2A2 SGTA XPO5 ATG16L1 PAICS CRMP1 APIP LYPLA1 HDAC4 FHIT SIL1 LYSMD2 SNX5 CHID1 APRT TRMT112 DNAJB11 FN1 GALNT2 GIGYF2 HGD DDAH2 MAPK13 PRKCSH PTPN12 ZC3HC1 BCL7A RUFY1 LANCL1 OSBPL8 RPLP0 SCAPER BPHL FUCA2 NT5C3B MPI TSLIG2 EEF1E1 PITHD1 TECR EEF1D COPG1 SCYL2 GSTO1 PLXNB2 ENSA XIAP PLIN3 ENPP4 ARHGAP17 RPL21 PRMT6 NME2 ECH1 EDARADD WAPL HEXA PTPRN2 SETD3 PRTFDC1 B4GALT4 PLAA LRBA MYO18A DUSP3 SCGN PCSK2 TXNRD1 RBM10 MIS12 RAVER1 CANT1 TWF1 ANKS4B LAP3 PDAP1 OXCT1 COX17 CASTOR2 MIA3 U2SURP TSTD1 PATJ SCARB2 AGA ADSL HSPA2 TSLIG1 IMMT LAMP1 ENO2 MTMR9 CNOT3 CRACD SPR ADPRS TRAFD1 ZNHIT6 PCSK9 RIF1 NCR3LG1 AP2A1 MYEF2 VCAN CTPS2 VWA5B2 FAM120A HPCAL1 NEO1 SUPT5H CDKN2C CHCHD4 CTNND1 CLYBL ATP6AP1 PRSS23 GOT2 ULBP3 TRIP4 SOAT1 EEA1 GPD1 PPP6R3 CKAP4 DSC1 TOM1 GPATCH2 MDC1 PRPF4 TOMM20 CDK5RAP3 DNAJC2 LAMP2 QPRT PDS5A UCHL3 COG7 HPRT1 FAHD1 SYMPK ZFP91 PFAS IAPP MYH11 ZG16B SEC16A IMPDH2 SNRPA SEC13 TATDN1 NCOA6 B3GALT6 NHLRC3 NAPA CRYGD NMNAT1 ABCF1 UCHL5 TXNDC9 SELENOP ARF4 GC USP5 MIPEP ADH6 FH PLOD2 FAM3C HSPA9 CXorf38 TOP1 ANP32B ATP6V0D1 CNPY2 F11R NOP58 SCAF4 PAXX TOR1AIP1 PCDHA11 MVD KHK CANX CRK IGFBP5 DBN1 POMC EMD SPTBN1 GCSH EIF2B2 CLIC1 EML2 CRKL NYAP1 ACOT13 SLC29A1 BANF1 COPS8 CSE1L DDC BTD MVB12B MTSS2 APC APPL1 NUP58 QNG1 LRIF1 CSTA UGGT1 DNAJC17 YY1 EPHX2 COTL1 CPOX MTHFD1 AIMP1 ENOPH1 GMFB TPD52 CDH12 MAD2L1 FIS1 PYGB AMACR SRI FNTA RTF1 EDIL3 TPP2 NUP210 NONO BAIAP2L1 AP2A2 NHERF1 CWF19L1 UNC45A FNIP1 ARPP19 MTDH SARS1 TBCD COX19 LGALS3BP TTR STIP1 CHORDC1 EIF1AD LMAN2 TPM1 SWAP70 C15orf40 DGUOK SNX2 RPP40 NCOR1 ANXA6 RCC1 CPD MAT2B FKBP5 CMC2 TMF1 GRPEL1 PPP4R2 HSD17B8 DTYMK RRM2B SCAMP3 ADAM9 CKAP5 RPL18 THOP1 IGFBP2 NUDT16L1 RNMT ATXN2L KLC2 GLB1 HEBP1 CDH16 ACTR3 MKI67 SCG2 SRRT PRKAR1A DLST GINS3 DCHS1 NAA25 CNN3 BSDC1 ADAM10 ANXA1 HNRNPAB CD58 URM1 SMARCC2 APEH RCN1 GREM1 NME1 GNPTG WDR18 RPL14 PGD BTBD17 DSC2 PSMD9 EXOSC6 STAU1 GTF3C3 NANS SSB UNG FARSB RNASE4 PPP1R21 TACC3 DPYSL2 TRIP12 DDX19A GIPC2 MAP1A LMAN1 H1-2 MXRA7 PLOD1 KIAA1191 DPP9 CHMP1B SLC4A1AP CCAR1 GRN MCCC2 STX10 PPP1R9A BCLAF1 GIT1 CCDC9 NAGK DYNLRB1 TALDO1 USP14 RPLP2 USP15 SHISA5 CDH1 CPA1 TXNDC17 AAMP STRAP AP3B1 RSF1 DAP FGD4 PSMA7 THRAP3 HNRNPL PAM PACSIN2 EDC4 PDE6D DHX38 RTN1 PSMB6 CCT7 XRN2 PSMG1 FASN RBM6 KRI1 PRMT5 CCT3 PSME2 RBM45 DDX42 ITIH4 RDX IPO9 CDH17 WDR33 ARPC5L TSLIG3B PTPRN GNAS DNAJC9 PRR12 RBM26 SERPINB1 ZC3H4 C1orf174 STX2 TJP1 PLA2G15 POGLUT3 LARP4 EIF2A COPA NSMCE3 TIPRL DIS3 HCFC1 ERP44 HARS1 DCTN1 RBM12 CLU S100A7 ABRACL GDI2 KRT17 SEC24D ATP2B1 ARPC5 KCTD12 PPA2 SERBP1 SCAF8 HIRIP3 CAPRIN1 PCMT1 RPS5 SUB1 SKIC8 GLO1 UBXN7 TPP1 ARHGEF5 SFPQ DDX23 RECQL SLC39A10 ANK1 PLCXD3 UBQLN4 DCTD DSG2 AKAP8 RPN2 NUFIP2 FDX2 GMPS GLUL TMEM184C TIMM50 ULBP2 SBSN DBI HTRA1 SQSTM1 ARL2BP OTUD4 NUDC UHRF1 NRBF2 NOP56 ESD SCAF11 NRGN S100A6 C9orf78 IL1RAP CD59 CLSTN1 ASRGL1 ARSA SLC38A10 AKR1C4 PIR YBX1 ATG9A DNMT3A SEMA3A PGAM5 GANAB CKB NUDCD1 IDI1 OXSM UQCRFS1 LYSMD1 ACP1 TP53I3 COL6A1 LENG1 ATXN3 PSAT1 TMPO VAPA ELOA ASL SH3KBP1 PRNP CCDC85C NFATC2IP ACOT7 RBM42 IDH2 COL6A2 SERPINB9 PHPT1 MAP4 C5orf22 RPL29 RPL5 GINS4 TMOD3 ATP5IF1 RBP1 TPMT NUDT19 CYB5A APLP2 ASAP1 ANXA4 PROCR NARS1 CHD4 PRDX4 VPS36 DTD1 SMS RPL7 NCSTN ACIN1 CUL5 KRT9 EGFL7 AIP MAP2K2 PATZ1 AKR1C2 IGFBPL1 NAGLU OGFR NRP1 PARK7 C1GALT1C1 PPP4R3A GSS ASNS KRR1 BNIP1 PDIA5 SMOC1 EHD1 ADAM22 USP39 PPP1R14B TRIP10 EXTL2 G3BP1 PRDM10 EMC10 DEK FBP1 PSMD8 BAG2 HDGF RTCA TIPIN LYAR KRT16 PRKACA UBE2V1 SAA4 SDK1 FLNA UGDH BRD4 TOLLIP SDF4 EPB41 TXNL1 DNPH1 EEF1B2 CYB5B ARIH2 LRRFIP1 TWF2 CDKN2AIP NELFE NR2C2AP TCEA1 HMGB2 RPE EML4 DDAH1 AK1 FAM3B PET117 B4GALT1 AHSA1 ITGB1 FLG CDH2 ME2 CCT6B PPP1R3E TJP2 ANG PCYT2 RBM14 CERT1 ATIC DIDO1 GCHFR MIEN1 EPN1 CNDP2 PKN2 ABHD10 PSMD12 SERPINB12 EPDR1 FEN1 IGFBP7 CHGB USP11 KRT71 AGO3 STK24 CACYBP ERC1 HADH RPAP3 ITM2B OGFOD1 MRGBP HEPACAM2 MAN2A2 PPM1G PAAF1 MYCBP DYNC1LI1 CAP1 ARPC1B ATP6V1G1 DXO SF3B2 USF2 SBDS YTHDF2 PFN2 KPNA2 RCN2 CWC27 SERPINA5 C1orf116 GPRIN3 AP1B1 MCRIP1 PPIC NUP214 MMP15 PDIA4 PCBD2 SNCA DNMT1 INPP1 MRPS23 LDLR FAM3A SEC31A NFASC NT5DC1 PRSS3 DIS3L2 OCIAD1 BTN2A1 AIFM1 ACTR1B SORD C2 AKAP9 HOOK1 ARL3 NUP153 SSBP1 SEPTIN2 SNW1 KPNA3 DDX3X TIMM8B EPRS1 UBE2S PGP RCC2 DCBLD1 EXOSC4 COIL CD2BP2 PGM3 GUSB PRKDC LAMC2 RBBP9 IGSF8 ACAT2 TOMM34 VAPB NDUFA5 MRPL12 PPP1R18 ARID1A SAP18 GSPT1 FAM177A1 ALDH9A1 ATP6V1F PPIH DCPS STIM1 EXOSC2 BAG1 MATN2 CYB5R3 CPE PLEKHA6 B3GAT3 GLTP DTD2 DSG1 SMARCAD1 FLVCR1 SRRM2 HDDC2 PXK NELL2 LPP GOLGB1 HMGN4 SEC24C AHCY COX5A AKR1C3 PTK7 F7 CTNNBL1 ATP5PD HMGCL C5 DCTN3 NIFK PSMD6 MAP7D2 GPD1L NPEPL1 ZC2HC1A SLC7A8 ISY1 SMARCC1 ANKS1A PSMD3 VARS1 FAM20B FLG2 TIMM13 RUVBL2 RNPEP LAMA5 MAN1C1 SYPL1 GPRIN1 EIF3F C2orf69 STAMBP ADAR CORO1B DCTPP1 HIP1R GCFC2 ENO3 TAF15 MTCL3 AGRN CORO1A LAMC1 COPS4 ASDURF SUGP1 ACE GSTM3 WDR54 NPTX2 COPS7B NCAM1 HNRNPUL2 GOLM2 ZNF836 TF ZNF140 MDH2 COCH FAM169A PAK1 RPS21 LONP1 PPM1B TXNDC5 CMC4 RAB9A TP53BP1 CLN5 CSTB PKM SERPINE2 REG4 EIF5B PKP1 PTK2 SORT1 ARID1B PFN1 PSMG4 TXLNG TSN RNASEH2C ME1 PDE5A BCOR GKAP1 NT5DC3 LAMB1 GCLM AFF4 CLIP1 DCD EPM2AIP1 ROCK1 GAP43 PDIA6 TCP1 PFDN2 XTBD1 PAGE5 SF3A3 SNAP29 RTF2 C1orf50 LRRFIP2 BLMH NPPC CX3CL1 GDI1 C19orf53 PSMG3 LZIC ASB9 CAPN1 PSMB4 ATXN10 CD63 PITPNA GART UBXN4 SYP GLOD4 GLRX3 GNPDA2 HNRNPU SETX CEP97 SRP9 FLYWCH2 DPYSL5 CFI FKBP1A HP1BP3 NISCH METTL3 UGP2 DSN1 PSMB3 LIPA HEXB PXDN PEBP1 HBS1L MRE11 LIMA1 FKBP4 NEMF HRNR FSD1 EXOSC5 SVIP FLNB CARTPT GNS LARS1 PSMA2 GM2A FUCA1 MTMR3 DDX39A FKBP9 CAST ECHDC1 SMARCA5 PLEKHG3 SZRD1 SEC23A YARS1 ERICH5 CCAR2 DDX21 PRPF3 SGSH ALYREF MAGOHB PDLIM1 HAT1 LSS HS1BP3 R3HDM1 ATRN IGF2 CTAGE1 EIF4EBP2 SCLY DLD ACTN4 RNH1 TNPO2 RPIA RBBP6 VWA5A KRT10 PROS1 JPT2 SAE1 CALML5 MED4 CADPS BRCC3 M6PR IGFBP3 SLTM ODAD3 EIF2S2 HNRNPR CTNNA1 RPA2 CIAPIN1 RTBDN CMC1 BCAP31 ATP5F1A AHCTF1 COX4I1 PDIA3 GOLGA3 CTBS SRP14 NPEPPS GOLGA1 SEMA4B TPI1 ANXA11 TCEAL4 MESD UPF1 IMPA1 CTTN SMPDL3A PEF1 C10orf90 GPKOW FRAS1 ATP5F1B HNRNPH3 CNPY4 LARP1 PKN1 ENPP1 CAMK4 NCBP1 ARSB PPP5C VAT1 ANP32A NUDT15 PPP1R12A CAMSAP2 STMN1 ACTN1 SLC44A1 METAP2 ARMC10 MACROH2A1 LPIN3 GON7 LNPEP GAMT NMRAL1 BCAM PHYHIPL CCT8 TGFBR3 S100A11 FUBP1 TMED8 NECTIN3 SNAP23 TGFB1 CDH6 PRR36 GNG12 SDHB BAD FXN H1-5 HSP90B1 EPCAM MYO6 PLPBP STX8 ARPC1A HP GBE1 PPT1 USP9X VTI1B SSRP1 STRN ATP1A1 UBAP2L TADA2B ASCC2 SYNCRIP HEATR3 BOLA2 CCS UBQLN1 DARS1 PPM1E SF3B3 ZC3HAV1L PRDX5 PBDC1 PHIP RAMAC WBP11 CDV3 IRF2BP2 VTA1 TXNRD2 PSMB5 DCTN2 YWHAQ NSRP1 GSTK1 SLC3A2 GSTA4 ARFGAP2 HSBP1 LASP1 NDN ACLY SPINDOC RPLP1 SPAG7 KRT14 EZR ZNF512B POGLUT2 ZC3H14 IPO5 GTF2E1 SYNRG SUGT1 PIN4 LAMA1 TM9SF2 HYI HSPE1 APPL2 COMMD3 FABP5 SOD2 GOLGA5 CRYZL1 PARP1 MAN2A1 INSM1 C2orf76 ENO1 GCLC KYAT1 EIF3H RO60 CKMT1A CCNT1 RBKS RFC1 NIT1 BOD1L1 HS6ST3 PURB PLCG1 DNAJC13 PXN COPB1 XPO1 WASF1 GPALPP1 ABHD14B GALNT16 PREP GPI NUP54 RBM17 GGA3 PFKL BLOC1S5 PTPA DYNC1LI2 HINT1 SND1 ENPP2 EFNA1 EIF4E RBMX PHF2 WASHC2A OSBP TOP2B SHBG CRIP2 CIAO1 ACBD7 NIT2 GPATCH8 SMC4 DDRGK1 CD44 YWHAB COX5B MTPN MATR3 ABHD14A NUDCD3 EIF2B1 CEP170 SST FKBP7 GARS1 NUDT16 CPSF1 HEXIM1 CD200 C17orf75 LSM4 CHST10 PTMS A1CF PAFAH1B3 PABPC1 SARNP QSOX1 PYM1 NME3 PLBD2 MPP1 GTF2F1 B4GALT3 KRT27 GNB4 TIGAR MOCS2 SIN3A MACF1 SHMT1 KGD4 CLSTN2 CHST9 PDXK KRT85 ABHD11 PCSK1N PNN NECAP1 NPTXR DAG1 TRAP1 PEPD MYO1D PAPOLA P4HTM YIPF3 TTC9C ESYT1 MOV10 GOSR2 TBCA GALNS SERPINI1 ALDOA ANXA7 COA6 NENF PCNA IGF2R NDUFS5 NCK2 CD82 GNA11 DDB1 B4GAT1 PARD3 SDF2L1 SNX1 ARCN1 MIX23 RNF25 PTGR1 ACAT1 UBL4A NFU1 PAWR PLS1 UPF3B CALU MPRIP POLR1F HNRNPD CALR NR3C1 TERF2IP BKGD DENR NMI SYNE2 PDZD11 BLOC1S2 NXN FREM2 ASPSCR1 G6PD GET3 C1QBP RAD21 SEPTIN5 APOC3 NAA10 ARFIP1 TBL1XR1 TKT CRACR2B COLGALT1 ARG2 APEX1 CDC42BPG OPTN RPL3 XRCC6 BCL2L13 REXO2 FAM184B USH1C STAM G3BP2 RANBP1 ASAH1 ZHX3 EIF3G APP NPC2 CORO1C SEPTIN11 FTH1 KRT6A TRIM25 RPL13 STX12 PLEKHA5 PDXDC1 ST3GAL6 MAP2 H1-10 NDUFA8 UBR4 IQGAP1 NUCLEOLIN MIF CALB2 SCP2 CDH4 TUFM KIAA1143 DUT NAP1L1 CCDC86 NSF GPC1 NUCB1 SRSF9 KHSRP EXT2 CREG1 CRTC1 LNPK TBC1D4 ITFG1 ZFYVE19 EIF3B LRRC4B GOLM1 SOD1 KIRREL2 NCBP3 ZYX KYAT3 LEO1 GSTM2 CAT STUB1 MOSPD2 VIL1 BAX CNOT10 PGK1 SAFB2 CASK JSRP1 XPNPEP1 ATF2 NIPSNAP3A ZMYM2 GAPVD1 HDAC6 REPS1 MCM2 RANGAP1 PSMB2 MANBA DSP SIAE LXN PAK4 GCNT1 BAG5 TBCE LZTFL1 PDE12 SON SF3A1 USP24 ATOX1 GLUD1 NAXD WDHD1 MECP2 GALNT7 CTSD TGOLN2 LGALS7 PPCS STXBP5 RNASEH2A CTDSPL2 BUD13 LDHB SERPINA1 MAVS MAPRE1 PNP DDT NUP37 PSMB8 WARS1 BLVRB FGFR4 MSRA BAG4 GGCT YJU2 PRIM2 HMGCS1 TM9SF4 APOA1 VPS35 GORASP2 EEF1G PPP1R8 HSD17B10 IGBP1 AARS1 MCM5 OR4C16 ATP6V1B1 QSOX2 CRYM ARHGDIA PRUNE1 FKBPL MAP1S DVL2 PPP1R7 AP1M1 CFL1 PSIP1 HNRNPM PFKM KRT77 EFHD2 AKR1A1 SHMT2 ARFGEF2 TRIM28 SMPD1 RNASET2 NSMCE4A DDX17 CDK4 SPTAN1 PABPC4 ELAC2 RARS1 TSPYL5 RPRD2 TFG MORF4L2 CPQ NDUFAF2 WBP2 CRELD2 HAGH MPZL1 MACROH2A2 GOLGA2 TFAM ARID3A RTN4R JPT1 MYH9 TPD52L2 PSMC3 CASP3 NSFL1C NT5C UFD1 ITGA1 DFFA CD99L2 ALDH16A1 NUSAP1 CA8 TGM3 KMT2D PLXNA3 LGALSL PPIB ITPA WDR13 TSG101 ZFR PPP1R2 RRM2 MYH10 ALAD DLG1 DUSP23 QPCT KMT2A MMP2 FCGRT B2M C5orf24 NUCB2 TPRKB SCG3 EIF2S3 TOX4 ATP6V1A ARB2A OSGEP WFS1 TFRC NMT1 DYNC1I2 DBR1 PDCD6IP CENPC PRRC2A ANXA10 SCRN1 PLEKHM2 LMNA ATP1B3 COA4 ENOSF1 MEPCE SF3A2 PPA1 VTN NDUFV3 BPGM FNBP1L APLP1 MAN2B2 CUTA RPA1 SDHA PRCP MAGED2 CDKN1C SPTBN2 PHACTR2 PPM1A PA2G4 CAPZA1 OTUB1 KAT7 EIF3D DPP3 CYP20A1 NUDT2 MAP7 NECAP2 CC2D1A SCRN3 ARNT2 GSE1 PMM2 ABAT NUP50 YTHDF1 ARPIN NUMA1 STX6 MINPP1 COPE CCT2 PALLD LSR PTRHD1 DHX16 SNX15 SPINT1 RPL27A DDI2 SEPTIN6 HPX SETMAR PRDX2 MELTF HLA-B CDC26 ERO1B PSMD4 SDHAF4 HMGB3 ATP6V1B2
Column: mmc4.xlsx-norm_log2_imp-PG_Genes; mmc4.xlsx-siPCSK9_vs_siCtrl-PG_Genes
Caption: PXD027913_DIA_secretome_12x12

Genes (2354): NAGLU GPATCH2 RARRES1 GLRX3 UBAP2 PDXP SH3GL1 RBM42 PMM2 CSTF1 SYNRG LAGE3 ALAD ARHGAP1 MED9 DTD1 SHISA5 IAH1 ALDOA HIP1R FGFR4 SIN3A PCDHA11 FASN ATOX1 SUOX DVL2 PIN1 PARD3 TBCA ABAT XRN2 NOP56 PAPOLA CYB5B KRT71 WDR77 COLGALT1 SIRT2 CCAR2 ROBO2 HDAC6 MVB12B SEPTIN6 NT5DC3 ZC3H13 PTBP1 NCK2 NAXE NCR3LG1 GREM1 PNPO ANXA10 AP1B1 ARFGAP2 RNF214 STRN EIF4G3 COPA PRTFDC1 TMEM132A GMPR2 TAF15 ADGRL1 LAMC2 SYNE2 ARB2A CZIB C17orf75 SDHB CD99 DDI2 BLMH PAK1 RBMXL1 IMMT AMACR PRR36 NUDT5 PDIA4 NUP62 SEZ6 HEXB EDARADD TXNDC12 APOO MRPL42 LRRC57 PLA2G15 ADAMTS2 CD99L2 PRMT5 CCS TBC1D4 MIEN1 SIL1 ACYP1 CELSR3 GCSH EIF2AK2 SPINT1 TCF20 MIX23 HINT2 YY1 GNAS ALYREF CD9 ANXA7 DNMT1 RBM17 LAMP1 AK3 PBDC1 FTH1 PHLDB2 SYMPK ABHD11 ILF3 CD82 XRCC5 CEP170 KRT10 KIAA1191 ZC3HAV1L INS GTF2A2 WASF3 SYTL1 PPIE RANBP1 PCNP SRA1 PGD NCOA5 CRACR2B SCRN1 CDC5L SAMHD1 LMNB1 TP53BP1 BMP5 HYI PRKDC GSPT1 ZFR RPL27A DDX3X TRIP12 HNRNPU RRM2B EEF2 ULBP2 GTF2E1 SEPHS1 TXLNA MDH1 ALDH16A1 CLN5 MYDGF PDLIM5 ITCH ITPA CDC26 RBP1 PSMA3 DCD SRP19 LDLR MIA2 PTMA CFL1 TBCB LYPLA1 GCLC GLUD1 SNX1 HNRNPLL CDKN2A CCT3 DIS3L2 FLYWCH2 EEF1E1 RIC8A PRCP ZC3H14 SMS TALDO1 TCEAL5 NAE1 PPM1G CAMSAP2 GAA PCSK2 DPYSL2 GALNT16 CWF19L1 APRT PLD3 TMSB4X EIF3G GGA1 RNF213 SERPINA6 GOLGA3 PCSK9 CCNT1 PRKAR1A PRNP CAPRIN1 HNRNPAB UFC1 ATP6V0C PITPNB PCBD1 TOM1 STX8 ABCF1 HMGN1 RSF1 PBLD RBM12B CMPK1 NUSAP1 PPP4R3A CAPN1 B4GALT4 GOLGA4 REG4 SERPINA10 GAMT DSG1 MTPN ANKS1A RBP4 PFAS USH1C C1orf174 ARPC1B CALU ITSN1 IDH2 BAG4 TM9SF2 RPA3 TOR1B DDX23 MAGEL2 USO1 CHORDC1 ENO1 ARSB YWHAB RANBP2 CIRBP CDK4 RPL21 PSMD13 DHX16 SLC39A10 COCH UBQLN2 TIPIN ATG9A LMNA PPM1E TXN GCLM CIAPIN1 KPNB1 THOP1 PAK4 KIF5B LRRC47 PGM1 HLA-A ACAT2 TGM3 ENOSF1 NQO2 SAFB KCTD12 EMD APP ESYT1 F7 ZNF638 APLP2 CEP97 CGN EXOSC4 ABHD14A CHST14 MAP7D1 C9orf78 RPLP1 ANK1 NFASC OR4C16 RANGAP1 MYO1D SDF2 PRRT3 ARRDC1 LAMP2 EEF1G ARIH2 YJU2 NRCAM PTK2 LMAN2 CNOT10 TACC3 COG7 PCYT2 SEC31A SRP14 ATP5F1A OS9 CCAR1 GOT2 SRSF11 TRIM28 WASHC2A VWA1 ACBD7 FAF1 PCSK1N NUCB1 MED1 NPLOC4 ZNF836 CD58 GAP43 PEBP1 XPNPEP1 MIA3 CTTN PALM EEF1D PFKFB2 TSLIG3B SPAG9 CHST9 YKT6 PTMS CANX ATP1A1 TXNRD2 RPA2 DDX46 DNAJC6 YWHAH COPG2 C5orf24 SERPINH1 GORASP2 BPNT1 PPIA UBL4A THOC2 NSL1 SLTM CD276 NAA25 PPP1R2 XTBD1 ROCK1 SRSF9 EPN1 CYB5A CORO1B PLOD3 CRKL POGLUT2 MAP1B PLRG1 BTBD17 TCN2 GPN1 RRM1 NCOR2 ZPR1 WFS1 MDH2 RIF1 NCBP3 TMPO SCG2 BUD13 IQGAP1 PSMB7 NDUFA5 HPCAL1 RWDD1 CALML5 DSTN PKP1 GSS NDUFV2 RFC1 SEC13 ARHGEF5 FLRT3 ADD3 PRPF19 CX3CL1 CCT6B TRIR PARP1 CPOX SNX2 XRCC6 KMT2D SFPQ DBI SUPT5H NCBP1 DDRGK1 MPI GOLM2 PARK7 LGALSL SLC38A10 FN3KRP CTSL PACSIN2 CYP20A1 NCOR1 CHID1 PLS3 SCG5 TIMP1 GAPVD1 TSN NR3C1 FXYD6 HNRNPM LNPK SDCBP DNMT3A ST13 ACOT13 PAXX POP1 IDI1 SEPTIN11 ISOC1 ECHDC1 SNCA TPRKB STC2 RABL6 PLXNA3 GALK2 SUPT16H LRBA AK2 LPP GOLGA5 LMO7 LIPC SNAP23 PRPF3 MAP4 TIMM8B SYN1 CTSD STXBP2 GALNS DLG1 FKBP7 PSMB6 TBL1XR1 ADSL TPP1 C2orf76 ADNP GDI2 ABHD10 PGAM5 MCM3 EIF5 PIR FARSB TSPAN7 FLNA NUDT15 NLN LARP1 NUDT13 AP3D1 NSRP1 MAP1A ABHD14B LSM1 DERA NRBF2 USP15 TCP1 XPO1 ASL PSMF1 S100A8 ODAD3 BCAR1 DNAJB11 MSRA ATF2 EXOSC9 GALNT2 HDGFL2 ACLY WDR18 GNPDA1 SEPTIN8 VAMP8 OTUD4 COX4I1 THRAP3 RTRAF SERPINA5 DLST EXOSC5 LIMA1 RUVBL2 MOSPD2 SPINDOC KHSRP FUBP3 TOLLIP CLINT1 ACOT7 PKM BANF1 KIF21A PDCD10 S100A7 LRPAP1 FH MCM7 SCRN3 MCRIP1 KRT6A FRAS1 ERO1B NHERF1 SKIC8 EPS15 C1GALT1C1 MPRIP ARPC1A FAH ITIH4 CMC1 ASDURF CUTC COA4 SMPDL3A CAPNS1 DSP GRHPR NUP50 PPT1 MAN2B1 CAT HNRNPL ATXN10 FUCA2 COL6A2 STAU1 RERE BROX UBR4 TGFB1 RBM3 H1-5 PXK EPS15L1 PET117 ZC3HC1 UGGT1 PABPC4 BCAT2 CKAP4 RRP9 DCBLD1 UBA6 PSMD5 NISCH TNPO2 IGFBP5 TWF2 MCCC2 G3BP2 CCDC85C NPPC ASB9 SCRIB ERC1 CAND1 PALLD BOLA2 PABPC1 CAPG TRIM25 CANT1 AKT1S1 GGA3 MRE11 TARS1 GTF3C3 ENPP1 PGP DNAJC13 DIDO1 ATP6V1B2 DYNC1H1 NDUFV3 AIMP2 CASP14 IWS1 HSPG2 SCP2 STX12 KLC2 ATXN3 BKGD LGALS3BP CCDC9 KRT27 GFPT1 SRP9 ACTN1 CDKN1C CNNM3 C1orf50 DNAJC17 TCEAL3 BMP2 DCHS1 SYPL1 TXNDC9 CLU UBAP2L LYAR GNA11 PTS HYOU1 MYH10 HDDC2 COBLL1 NPEPPS COPE HEBP1 RIPK1 FAM184B PSMB1 PLP2 AKR1B1 HSP90B1 IGFBPL1 TIMM50 MYEF2 BCAM FARSA LENG1 C1orf35 SYP NIT2 MTAP LRRC4B PSMD12 COPS7B APC CHCHD3 ACTN4 RDX SRRT RBM6 MLLT1 GALT S100A11 HSD17B8 PFKM TBCE HMGB2 UBA1 COX7A2 CPSF1 IGSF8 NT5C3B CORO1C UBE2T PDCD6IP CALB2 HSBP1 CRYZL1 REPS1 PPIH PFN2 NDUFA2 SLC7A8 EZR SSRP1 TPM1 NAPA NAA10 TSNAX PFDN4 KRT9 BRD4 SF3B3 SOD1 DYNC1LI1 RPN1 CLYBL CALR KRT18 DUSP23 MACF1 JPT1 LAP3 SSBP1 RBKS PAK2 BPNT2 KIAA1143 HEATR3 NDUFA8 CDH17 SCARB2 GNS TKFC KRT5 ENO3 HPX PSMG4 FLG WDR33 NIPSNAP3A TSSC4 SST ENPP2 SEPTIN9 AKAP9 OXSM MDC1 ACO1 PLEKHG3 TACC1 PHF3 PPP1R7 ARPC5L DAP RANGRF KRT19 PFN1 BIRC6 BAG1 TES PLPBP PLCG1 NUDT2 BRCC3 MVD CKB PAM ATRX MAP7 NUP214 VASP APLP1 OTUB1 VAC14 ZYX PAGE5 ROCK2 FNBP1L HPGD INPP1 CDKN2AIP ATP5PF RACGAP1 GLUL ITM2B SON MYCBP PPA1 CHMP1B CLIC1 BCAP31 AP1G2 BCLAF1 RBMX ABRACL M6PR KRT2 GINS4 AKR1C3 F11R ARPC3 PPP1R21 IGFBP2 SNW1 CARS1 MAP1S PCMT1 DSC2 SNCB IRF2BP1 POMC ALDH9A1 MEPCE UBE2S PUDP CHGB TFRC SEMA4B PRXL2B YWHAQ ANXA11 NEO1 NUCLEOLIN TMEM184C CCDC12 UIMC1 SERPINB6 CPQ SZRD1 CTNND1 B3GAT3 NUDT16L1 MAN2A1 NME3 UBE2V1 VEGFA TMOD3 NENF SERPINB1 MKI67 PPCS EXOSC2 TTR TXNDC16 ASNS DDB1 GIT1 PSMB4 GPATCH8 YTHDF2 FKBPL CA8 MRPS23 CAPZA2 GET3 SMPDL3B BLOC1S6 ME2 DDX39A EIF4EBP1 RNH1 HDHD3 GSN GSTM5 SHMT1 CD59 CTNNA1 BAG2 CNPY2 PRKCSH GTF2E2 SEPTIN2 UBLCP1 GSTM3 NME1 RPL29 TXLNG MRFAP1 EIF2A TXNDC17 EEA1 PTPA LYRM7 STXBP5 CUL2 KDM3B RPS21 CERT1 NECTIN3 QSOX2 UBXN1 PPIC EIF2S1 BID DCTN2 FNIP1 ELAVL1 PSMD3 HMGCL ARFIP2 GUSB EMC10 HSPA4L PDE5A CKMT1A NUDC ZMYM2 NCSTN MPP1 NUDCD3 BAX TPPP3 NCAM1 RGSL1 RAE1 CCDC86 CKAP5 GADD45GIP1 ACP1 IGF2 DDAH1 PLCG2 POFUT1 MYG1 PDIA5 SMC4 ADK GPI BPHL KRT14 MRGBP TMED8 PKN2 HSPA5 EIF3B PA2G4 VIL1 MET RAD23B HTRA1 PTRHD1 SF3A3 PSMG3 DCPS DXO KGD4 FNTA CCT8 EIF4EBP2 DEK FLG2 LASP1 RTF2 TRMT6 PMF1 LMNB2 DDB2 VPS37C CBFB PRRC2C SNX15 PDS5B RPS3 EPHX2 RALY ME1 SHPK B4GALT3 PRDX5 MRPL49 VWA5A CCT5 B4GAT1 NANS PDE12 SAFB2 SOD2 RBBP9 DIS3 NDN FTL PHF2 MCM6 CDH22 TECR RNASEH2A USF2 GCA AIP RBM45 CAMLG ENPP4 NSMCE4A PSMB8 CPNE3 HNRNPA0 SCML2 FKBP9 CENPC PCSK1 MAN1B1 LTA4H NAP1L4 ASRGL1 ZNF140 UCHL5 USP5 CDK12 PRDX4 DSN1 PSMD8 HINT1 ISY1 GCH1 ATP6AP2 ENOPH1 COL22A1 MAN1C1 TIMCC PPA2 SORT1 B4GALT1 RBM12 DGUOK BORCS6 MYH9 IPO9 LAMTOR5 MYO6 KMT2A SLC4A1AP SEMA5A FXN IGF2R H1-0 MIPEP PLCB3 CWC27 FXR2 CCT7 ATP1B3 DDT SNX5 EPB41 FAM3B MTHFD1 RNMT RNASE4 UNC45A BSG GLOD4 ACTL6A PSMD10 C1QBP GON7 EXTL2 THUMPD1 QNG1 MANBA COIL ISOC2 LYSMD1 SMARCAD1 NUP210 GLTPD2 FAM3A PPP1R8 ACE YARS1 AHSA1 PI4K2A DNPEP PSMG1 PGK2 DNAJC3 PITPNA DDX1 TARBP2 F10 PIP PSMA4 SERPINI1 MTDH SEMA3A KRT77 HDHD2 HOOK1 PHACTR2 STK24 HNRNPUL2 SAE1 TSLIG2 FAM177A1 HDLBP RTN4R PSMD4 TATDN1 PHIP LRRC20 MAVS ZC2HC1A NEU1 PSMB2 ATP6V0D1 GKAP1 OSBPL8 FNDC3A HS1BP3 CDH4 POLR2M AKAP13 SCYL2 DCPH1 ASAH1 APOA2 PAIP1 QPCT COMMD3 STRAP FSD1 CFL2 GTF2F1 NHP2 DUT A1CF KYAT1 STUB1 ROR2 ISYNA1 DNAJC9 ARFGAP3 CYB5R3 NUDT16 ACAT1 BLOC1S5 POGLUT3 CD81 IDH1 HAAO RAMAC EMILIN3 CAST AAMP PRXL2A NUDT19 ALCAM NYAP1 DCTPP1 VWA5B2 RRM2 TOX4 PRKAR2A AP1M1 CYCS COX6B1 OCIAD1 PTPRN PXN ECH1 AHCTF1 PPP6R3 HSPH1 ANG VPS4B GNB4 PRDX2 SCLY QSOX1 FKBP3 PDS5A PTPRU ATP5PB SORD H1-2 AASDHPPT SWAP70 RPN2 GNAI2 SUB1 LDHB PLS1 SDF4 UPF3B PFKL CADPS PPCDC KRT16 PRMT6 OGFOD1 IARS1 FAM3C DCTN1 RTN1 CORO1A SGCD RPL3 APOA1 PRUNE2 CUL5 GOT1 CXorf38 GSTA4 COX17 HRNR PCBD2 SIAE PDXDC1 TPK1 GPX4 TFAM TPM4 SRSF4 CDK5RAP3 ADH5 SEPTIN10 EIF1AD DDX17 MAPK13 ALDH7A1 PNN WAPL UGDH CUL3 CLCC1 LZTFL1 ACTR3B ESD NAP1L1 FCGRT LZIC FN1 NMNAT1 FNBP4 ECE1 NAMPT BSDC1 MVK TPT1 GOLGB1 C2orf69 PPP1R9A APPL1 WASHC4 SMARCC1 P4HB C5orf22 S100A9 S100A6 FERMT2 NIT1 SBDS PAPLN FABP5 EIF3C KHK LSR PRKACA IRGQ NMRAL1 RECQL RAD23A CNPY4 HEXA URM1 ATP6V1A GBE1 PGK1 ATP1B1 COTL1 ELAC2 NRP1 DDC PRPSAP2 PSMA7 C15orf40 SETMAR CSE1L CLIP1 SPON1 LGALS7 HNRNPC WASHC2C DNAJB1 NFATC2IP SEC24D ZC3H11A SETX POLR1F ADAM9 DNAAF10 VAT1 CDH12 CHKB HMBS AKAP8 DTYMK CARHSP1 FHIT EIF3H GLTP RPP30 CPPED1 BNIP1 REXO2 CAPZA1 CDV3 DPY30 INSM1 SLC29A1 CNN3 MECP2 UBXN4 CUL4B EXT2 WDR13 IRF2BP2 AP1M2 DTD2 SMOC1 ATP5F1B SCAMP2 KAT7 PRRC1 DPP3 ADAM10 SCAMP1 SNRPB2 COPB1 ZCCHC8 MYH14 HACD3 CHGA NUP54 CASP3 EML4 MCFD2 SDF2L1 EIF2S2 BCL7A APEX1 MMP2 UNC13B USP39 NHLRC3 PHYHIPL PHGDH HBS1L SORBS2 DDX21 MATN2 EPDR1 HDDC3 ALDH1A1 MACROH2A1 CHD4 BAD ANXA6 EPCAM FUCA1 SLK CSTA SF3A2 TM9SF4 OPTN LHPP ING1 SART1 MELTF VGF PLOD1 TOMM34 KHDRBS1 CNOT3 CREG1 EPRS1 UBTD2 QARS1 LACTB2 RCN1 TPR FKBP4 CSNK2A2 AKAP8L SLIRP MAN2B2 VARS1 NIBAN2 ARNT2 G6PD CHERP CPE PRPF4 USP11 PREP TBC1D10B DCTN3 XXYLT1 NUDT14 PDAP1 DYNC1LI2 FLVCR1 ARHGEF7 TGOLN2 FOXRED2 CSTB ACTR3 GART ROBO1 NT5C CD46 ASPSCR1 SERPINE2 ZNHIT6 CLSTN3 NUDT21 SLC25A6 AAR2 GRIPAP1 TPMT ACIN1 LARP7 KIF4A MAPK1 ARFGEF2 CTNNBL1 LRP11 MESD HGD ARL3 APIP MXRA7 KYAT3 PPM1B PSMB3 HIRIP3 ZNF148 PTPRD LAMB1 KRT6B TOM1L1 VAPB MAN2A2 PRSS23 SHMT2 GSR ERO1A PRDX1 COMP TADA2B EIF5B GOSR2 RUFY1 OSBP PSMA2 PFDN5 AARS1 METTL3 SLC3A2 SEPSECS LRIF1 PSMA1 STAM UBE3A SGTA PFDN2 BAIAP2L1 ACBD3 TNPO3 LSM4 CTPS1 ARSA NECAP1 TFG CEACAM1 PSIP1 NPC2 PUF60 SUGT1 PSME1 IPO5 CACYBP LONP1 PGLS PIN4 SVIP ATG16L1 GSTK1 HMOX2 SCAF4 TXNL1 DLD CDH16 CAMSAP1 CEP55 DDX42 GNG12 PATZ1 SAA4 BPGM PSME2 UBA2 NT5DC1 LPIN1 AIMP1 GPC1 MARCKS VAPA NPEPL1 PSMD1 MMP15 ARID1B STBD1 ARID3A CD2BP2 ACO2 LDAH ZC3HAV1 RETREG2 COL6A1 PGM2 ADH6 SDHA KRT17 CPD NUP153 UFD1 ATXN2L GANAB IAPP EFNA1 CD2AP DKC1 CDH1 RPLP2 PSMD9 TLN1 APPL2 C2 GALNT7 DYNC1I2 GAPDH CHAC2 PDIA6 ORC2 SPAG7 RP2 SEC23A NSMCE3 RTF1 FIS1 PAGR1 LPIN3 RAB1B MRTFB HAGH GARS1 EDIL3 RAP1GAP2 RAP1GDS1 NARS1 ATP6V1F EIF6 LSM14A EHD1 SDK1 MBP CCDC82 SYNCRIP HEPACAM2 KIFBP RPS3A HNRNPR GINS3 PRRC2A EIF3A HDGF SARNP LAMA1 SEPTIN5 VPS36 PLEKHA5 ANP32A LAMTOR3 CRCP CIAO1 NIFK LMAN1 PSMC3 LSM7 HSPD1 SEC24C USP10 TCERG1 USP9X STMN1 AP2A1 NEMF ACYP2 SERPINB12 FBP1 DYNLRB1 ERP29 GGCT CRK SYAP1 RIDA CBR1 ATRN TPX2 VTA1 PPFIA1 HSD17B10 TBCD GATD1 OXCT1 PEF1 LIPA ARF4 EPM2AIP1 EIF2B1 PSAP ARPP19 KPNA2 SNRPA AP3B1 ATP6V1H EGFL7 DSG2 TNR FAM174A C19orf53 ITGB1 OR56B2 FKBP1A STAG1 STX2 NUDCD1 U2SURP RAB9A PDIA3 EDC4 CUTA TCEA1 TCEAL4 SNAP29 SPTBN2 C5 HSPE1 DBR1 KPNA3 APEH RBM25 EHMT2 BOD1L1 KTN1 MAB21L4 LANCL1 MANF NUP58 ARPC5 CDH6 EXOSC6 UNG USP24 SPTAN1 SCGN NOSIP RO60 STAMBP KARS1 CACNA2D1 MAP2K2 PDXK SMAP2 PLBD2 HNRNPUL1 TRIM24 GCHFR TRAFD1 CLSTN2 AGA THOC5 FDX2 STIP1 ATP6V1B1 PTGR2 EML2 CASTOR2 PDE6D NDUFS4 CCDC22 DARS1 NRGN SNX9 RCOR3 DMTN SOAT1 PDCD5 NAGA SRI SERPINA1 PVR GCNT1 FDPS GSE1 FAM169A HEBP2 CARMIL1 OSGEP VPS26C CRYM PRIM2 RRBP1 SNRNP70 COPB2 AGO3 NUCKS1 PKN1 VTI1B NCOA6 NOLC1 ADAM22 CTAGE1 USP14 PRDM10 MB21D2 ELOA HNRNPD HP NME2 H3-7 TMF1 ZNF280C TJP1 NRDC MVB12A GMPS FEN1 NOP2 NSFL1C MRPL12 TPD52L2 CUL4A LDHA CFI SHROOM2 CELSR2 STX6 METTL26 NPTXR GSTM2 ERICH5 UAP1 ENSA MAT2B NDUFAF2 SMARCC2 CAMK4 VPS28 TBCC PTGR1 KRR1 PAFAH1B3 TSG101 MMAB GFUS PPM1A SBSN STX10 CMC4 PSPH UBQLN1 TSLIG1 ATP5F1D TOR1AIP2 GMFB VASN RPL13 XPO5 PHPT1 DFFA GLRX STIM1 NONO ERMN HSPA4 EPB41L3 TOMM20 UQCC2 ARHGDIA MTCL3 CLSTN1 GPRIN1 FARP1 COX5B TSC22D4 RBBP6 DDAH2 PATJ DCP1A DNPH1 ERAP1 SSB ZG16B LBR AUP1 SNX27 RAD21 DNAJC2 ZNF830 FLNB SEC23B IFT25 ULBP3 SERPINB9 VTN FUBP1 RPS5 PROS1 PYM1 TIA1 DPP9 PTGES2 EIF4E ATP6V1D NUDT9 CCT6A R3HDM1 SERBP1 WDHD1 SCAPER FTO KIRREL2 ANKS4B TIMM13 NAGK GOLGA1 TRMT112 HCFC1 TSTD1 HSPA9 HSPA13 EIF3J SGSH ZHX3 CXCL12 CTPS2 ITGA1 HMGN4 AGRN ZFYVE19 GIPC2 USP8 IST1 TCOF1 TRNT1 NR2C2AP PROCR FGD4 LAMA5 HPRT1 RCC2 CST3 NSF RPP40 CDH2 PTPRN2 NPTX2 STX7 PCYOX1 TUFM AKR1C4 TPD52 ATP6V1G1 GPD1L ARK2N EPHX1 ARFIP1 PTPRZ1 C1orf116 PCNA TWF1 GSKIP MAGOHB BAG5 ARL2BP TTLL12 CTDSPL2 RPLP0 PAAF1 RPE CRELD2 PPIG SF3A1 BCL2L13 CTSA SCAMP3 PPIB PXDN RANBP3 ASAP1 JPT2 HNRNPH3 CLIP2 DDX19A TF HSP90AA1 YTHDF1 CHST10 GGH PLXDC2 TKT MATR3 AGFG1 CS CETN2 ZMYND8 LARS1 SHBG SQSTM1 NUFIP2 GPRIN3 ALDOC ATIC MSH2 TRIP11 MIS12 DAG1 GIGYF2 TBC1D5 IMPA1 NPDC1 MAP2 OXSR1 RPL4 DPYSL5 ZNF512B NEK9 PPL DBNL CTBS MAD2L1 PHAX ARHGAP17 CRIP2 OGFR RNASET2 UBA5 TJP2 HLCS LARP4 PLIN3 MLST8 DPP7 CDKN2C GSTO1 PPP1R10 MTMR9 FAM120A AKR1C2 PRDX3 CLTC RPL6 UGP2 CRACD LSS CDC37 CCDC124 RPL18 BCOR TIGAR ADAR DNAJC8 HADH ACTR1B BLVRB HS6ST3 PPP1R12A CDS2 TMED10 AGL PSMB5 SH3KBP1 GEMIN6 CMBL HIBCH VCL WBP11 TRAP1 ARG2 ZC3H4 HAT1 PLEKHA6 LYSMD2 PLAA PAWR AK1 MAN1A1 COMMD10 HLA-B BTD DSC1 ST6GAL1 PLCXD3 MCM5 PPP1R18 MCM4 IDS GDI1 TOP2B PFDN1 YBX1 MACROH2A2 HTRA2 NDUFS5 SCIN UHRF1 PLEC YAF2 FREM2 HSPA2 CNDP2 APOC3 NMT1 GCFC2 MFAP4 ST3GAL6 WNK1 ZFP91 UBQLN4 SPTBN1 PTPN12 FAM20B GC C10orf90 PRSS3 DNAJB9 IMPDH2 CHCHD4 PNP ANKFY1 WIZ IGFBP3 PAICS GRN DHX38 ARID1A PDGFD GNPTG ENO2 PRDX6 NDUFS6 SETD3 TMOD2 P4HTM EEF1B2 NMI DUSP3 PLXNB2 NELFA CORO7 GLB1 B3GALNT1 EIF4B MGAT2 TPP2 CD200 SPRYD4 PPP1R14B SH3BGRL2 HABP4 MOV10 GLO1 PDLIM1 CD14 AIFM1 VCAN WDR44 ZNF516 PLOD2 CDC42BPG RNF25 EIF4G1 DIABLO AP2A2 H1-10 UCHL1 GNPDA2 SAP18 MIF HARS1 RPL7 PDZK1 WBP2 DNAJC1 BLOC1S2 RPA1 SUMF2 CBX5 EFHD2 UCHL3 TSR2 GPS1 CHMP4A METAP2 MAPRE1 UBE2V2 DHX9 CPA1 CAP1 IL1RAP RPRD2 GTF2I HSD17B4 SF3B2 NFU1 PLEKHM2 CRTC1 TXN2 HDAC4 UPF1 MORF4L2 PLCB4 PITHD1 NUP37 BTN2A1 IRF2BPL DPP4 LAMC1 SEC16A SRP68 GOLGA2 ATP5PD ATP5IF1 SELENOH EIF3F CMC2 ATXN2 HMGCS1 RTBDN SCG3 ERP44 ANP32B WARS1 AKR1A1 COX19 WDR1 ATP6AP1 NIF3L1 GM2A HEXIM1 CCT4 KRT85 LEO1 GHR SMPD1 GPALPP1 ZCCHC3 PRPS2 RCC1 TAGLN2 WASF1 CSTF2 WDR54 YIPF3 TPI1 RCN2 TSPYL5 NECAP2 PURB UBXN7 VPS35 RTCA KRT8 GPKOW CHMP1A TAB1 KRT1 RAVER1 MEAK7 CRYZ NUCB2 ADRM1 SEZ6L DDR1 MCM2 PRR12 SHTN1 GRPEL1 SEC24B MED4 MPG MYO18A MFGE8 CDCP1 PPP5C MYH11 TP53I3 PPP1R3E CRMP1 HP1BP3 RPIA SND1 ADPRS EIF2S3 NXN CRYGD ITFG1 AFF4 TERF2IP SARS1 GNAO1 ZNF326 PYGB MTMR3 CGGBP1 TIPRL PDZD11 ARCN1 PGM3 ATP2B1 ARPIN UMPS RPAP3 GOLM1 EIF3D MAGED2 XIAP SLC44A1 CHAMP1 GBA1 COPG1 RNPEP RAB11FIP1 PABIR1 SLC18A3 TGFBR3 RBM10 TOP1 CC2D1A CD44 SELENOP ADISSP UBFD1 UQCRFS1 ARMC10 PSAT1 SCAF11 LIPG LXN EIF2B2 TXNRD1 RPRD1A G3BP1 RBM26 DENR AMPD2 PEPD PTPRF CD63 PPAT NASP ANXA5 ASCC2 HMGB3 TXNDC5 NXF1 IGBP1 NAXD MANEAL SMARCA5 DCTD SPR COMMD4 B2M DDX6 QPRT MOCS2 QDPR ARHGEF16 MPHOSPH8 RARS1 JSRP1 GALE PTPRS TTC9C TRIP4 RBM14 PPP4R2 AHCY CARTPT PTK7 MTSS2 SRRM2 TTC1 AKR7A2 RPL5 SCAF8 CAMSAP3 TOR1AIP1 CNTN1 LRRFIP2 FAHD1 SUGP1 RAB5C DBN1 COPS8 RMDN1 NELFE NOP58 NAA30 ANXA4 VAMP7 YWHAZ SDHAF4 ECI1 PTPN23 COL4A2 MPZL1 COA6 COX5A PSMD6 MINPP1 AFDN DCTN4 NELL2 PYCARD CCT2 CASK LRRFIP1 CFB SGCE RTN4 ADSS2 SOWAHC RPL14 LNPEP YLPM1 GNL1 GPD1 RNASEH2C ATP6V1C1 MAP7D2 FKBP5 TRIP10 IGFBP7 DCXR PRUNE1 KRI1 NUMA1 ZSCAN18 COPS4 B3GALT6
Column: mmc4.xlsx-proteins_in_ctrl-PG_Genes
Caption: PXD027913_DIA_secretome_12x12

Paper: PMC9062487 (part 2 of 4)
